Source: Rummagene, which extracts columns of genes from supplementary tables. Genes are given as human symbols even where the study used another organism, and not in the table's order.

Genes (6): C4A, C5, C6, C7, CD4, SLC25A5
Column: v1.xml-Table_2-Unnamed_0

Paper: PMC13434725
